Paper: PMC7766137
Gene lists read by software from the paper's tables and supplementary files (Rummagene). Names were converted to human gene symbols, whatever the organism studied; row order is not kept.

Column: ijms-21-09718.nxml--Gene_Symbol
Caption: Ten protein candidates were identified, as shown in **Table 1**  Mass spectrometric analysis of XC154 antigenATICGLAKRT1AIFM1KRT9TARSHADHAENO1FHCS
Genes (10): KRT1 ENO1 CS AIFM1 KRT9 GLA ATIC TARS1 FH HADHA
